Gene lists read by software from the paper's tables and supplementary files (Rummagene). Names were converted to human gene symbols, whatever the organism studied; row order is not kept.

Genes (984): TJP2, CRKL, DCD, LDHA, IDH3B, YWHAE, TRIM25, KTN1, LUC7L2, CTNNA1, PARD6B, NME2, RPS10, NUP205, RDH11, MYO1B, PAICS, RPS4X, CHD4, ACTN1, PSAT1, ESYT1, G6PD, TRIP13, KDSR, SERPINB6, GOT2, PSMC4, GPI, PGRMC1, LRRC59, FAM120A, EIF4A3, RPL23, EFTUD2, CDK1, ANXA11, ATOX1, ACOT9, ALMS1, CCT7, MAOA, SNRNP70, ACIN1, PRPF38B, HDAC1, CAPN1, MCM7, CALML5, XRCC5, MCM3, ARCN1, VAT1, SDC4, EPS8L2, ATP6V1B2, SORD, RPL6, KIF5B, IDH1, LYAR, DDX50, TBCB, TOMM40, RTCB, EIF2S1, CANX, SRP68, CKAP4, THBS1, NASP, BCLAF1, PRMT5, PSMD3, IGF2BP3, ATIC, DDB1, EMC1, NACA, COTL1, BLMH, IQGAP1, PGD, DHRS7, MAP4, PPA1, CYB5R3, GFPT1, HSP90AB1, API5, GTF2I, CNDP2, MTCH2, TUFM, DHCR7, MAGED2, S100A11, VCL, LRPPRC, PRMT1, SLC1A5, PSMB6, ACAT2, CORO1C, PSME2, ITGB4, USP14, MLEC, PSMD11, PDCD6IP, FUS, RAB2A, GNA11, SRP72, SCCPDH, FASN, KPNA6, PDIA4, CTSA, PRPS2, NSF, SPTLC1, SERPINB5, CHMP4B, LETM1, COPG1, H4C1, DDX56, PSMC3, DSG1, GCN1, EEF2, RARS1, ARAF, SLC25A10, TUBB6, ADK, PSMB8, COLGALT1, PCCA, RUVBL1, HSPA8, RECQL, ARPC4, POLR1G, CAPNS1, GAPDH, THRAP3, PPP2R1A, TXNRD1, RANGAP1, WDR1, UQCR10, RPL11, MAPRE1, LYPLA1, EIF3H, GPD2, GANAB, CALM1, ARF4, RPL23A, HNRNPUL1, PCCB, FARSB, NUP155, TUBB4B, EIF3L, CAD, PFN1, GTPBP1, GART, NAP1L1, PDHA1, NAMPT, CYP27A1, FSCN1, KPNA4, EIF3F, OXSR1, INA, SNRPD1, P4HB, NUTF2, ANXA1, ARL1, TMEM14C, TXN, XRCC6, JUP, HMGCS1, FLNB, EEF1B2, ANXA4, ATP2A2, PRDX3, UBE2M, CLINT1, EIF6, RPL14, RPL24, PGM1, TMEM205, RPL7L1, RPL4, ACTN4, RACK1, SET, EIF3D, EPRS1, HNRNPD, PHB1, PUF60, TRA2B, TWF1, GSDMA, HMOX2, UGDH, DDX17, ALB, SMC4, LGALS7, UQCRC2, PDLIM7, SRSF6, TAGLN2, EML4, DDX18, PSMD14, NUMA1, SERPINH1, TUBA4A, SRRM1, DSC3, RPN2, SSRP1, RAB14, FXR1, ERAP1, TJP1, DHX9, EIF3G, MVD, PEBP1, CMPK1, MCM6, CTNND1, GDI2, EIF4A1, ERMP1, SFXN3, ANXA8L1, S100A8, APOL2, MT-CO2, ANLN, TMPO, PSMF1, PSMA4, HP1BP3, RPS15A, DDX23, INF2, ZC3HAV1, TOR1AIP1, RPS23, TGM2, RPS14, CNP, CYB5B, SAMM50, TBCA, ACSS2, OAT, TRMT6, MCM5, H1-10, HNRNPC, PDS5B, SLC25A5, TUBG1, ABHD12, RAB21, RALY, HDLBP, IDH2, SARS2, NDUFV1, H1-4, ACTR3, PGRMC2, SEC24C, YBX1, TOP1, ATP6V1A, SOAT1, RPS6, HEXB, PGM2, PCYOX1, SUPT16H, DDOST, RPL9, RPS9, UGGT1, RPN1, GNL3, HSD17B4, RPL38, CTSD, SCRN1, DIAPH1, EZR, MAP2K3, HUWE1, DBNL, RNPEP, CAPZA1, TRIM28, PSMA5, AK2, RPL27A, NPM1, GALE, RPS25, UBA2, CBX3, TAP2, CPOX, OCIAD2, NUDCD1, HNRNPK, LONP1, VARS1, DAD1, SEC31A, ILF3, PNN, RPL32, ABCF2, CLTC, PRKCSH, RPL15, CCT8, HSPD1, RTN4, SNX12, SLC25A11, DSP, G3BP1, RCC1, HIBADH, GGCT, TM9SF2, TOMM22, GALNT2, UGP2, ELAVL1, DYNC1LI1, HSPA9, FGG, FH, RPL17, PABPC4, TIMM50, CPNE1, USP7, STAU1, CPSF6, PSMB3, ACTR2, ZC3H4, SYNCRIP, UBTF, SPTAN1, MSH2, GLUD1, MAPK1, NIBAN2, TPM4, DDX54, SON, SERPINB12, EPHX1, ACAD9, TXNDC17, CAPN2, GNPDA1, HNRNPH1, NPEPPS, RPL3, SLC3A2, GMPS, TRAM1, UBE2V1, SF3B1, TBL2, ANKLE2, PRKAA1, IPO5, RAN, SBDS, DNAJA1, RPL31, MYOF, APMAP, HAL, DPP3, OTUB1, CERS2, ACOT7, ATAD3A, MUCL1, AZGP1, ADH5, HSPA4, BCAT1, RPL36, RRBP1, STOML2, PSMD8, GSTO1, CALU, BPIFA1, GSS, RPL29, CCT5, YKT6, PAFAH1B1, SCAF1, UCHL1, PSMB1, SERPINA12, SRM, CD47, ATP5F1A, MDH2, LTF, TMEM40, ACP1, SNRNP200, ILF2, CCAR2, CCT6B, PRRC2C, ACACB, LUC7L, HNRNPH3, PSMA7, FLNA, MCM2, XPO1, CD44, PRPF19, ABCF1, RPL7, SLC7A5, RPL21, PIP, RPS26, CDC42, ALDOA, GSTP1, IARS2, CSE1L, PGLS, MYH10, LARS1, DDX6, ZMPSTE24, ATP1A1, HYOU1, POF1B, PLEC, PDCD6, IMPDH2, BRIX1, RPS2, CPNE3, PDS5A, ALOX12B, DSC1, SUCLA2, STIM1, ITGA3, EXOSC9, SFPQ, SUB1, RPS3A, CACYBP, KRT78, ETFB, PTPN1, RPL35A, ETF1, CHTOP, COPB1, AP1G1, EIF2S2, PSMA6, TPM3, RPL19, HNRNPA3, SREK1, SND1, MCCC1, IMMT, PSMC6, ESYT2, PRPF40A, TGM3, UPF1, TLN1, OLA1, SLC2A1, CEBPZ, DDX21, TMEM165, YWHAG, MBOAT7, ARG1, RPL28, STT3A, SEC11A, CSTF3, CCT3, SRSF10, CAP1, TMEM109, NNT, ERG28, HSPB1, BLVRA, PDLIM1, KHSRP, KRT80, HSPE1, LDHB, EHD1, HNRNPA1, CSTA, SMARCA5, S100A9, GBE1, PSMB5, CAND1, RAB7A, TARS1, RPL13A, PHLDB2, VDAC1, ECHS1, FBL, TMX1, APRT, CBR1, ATP5PO, ERP29, RPL13, RAB10, ANXA3, CYFIP1, ACO1, PPP1CA, TARDBP, TECR, DDX5, SLC25A24, BUB3, HSD3B1, MCM4, LMAN2, FUBP1, LBR, PRPF8, BSG, VPS35, BZW1, MTDH, ARPC2, ALCAM, GOT1, PSMD2, PDHB, TM9SF4, GFM1, PGAM5, HMGB1, MYO6, OPA1, NAGK, ACACA, TMPPE, TMED10, EIF4G1, HARS1, PSMD12, RSL1D1, S100A10, UNC45A, PARP1, DARS1, HADHB, ARHGAP1, TCP1, LMNA, FDPS, HINT2, YARS1, H1-5, ATP5F1C, RAD21, CFL1, UPP1, FRG1, PPME1, NHERF1, IFITM3, PPIB, FTSJ3, PSMA3, RRM2, LUC7L3, AP3M1, HPRT1, NUP107, RAC1, DDX39A, AIMP1, LASP1, RPS7, NOP56, NDUFB10, YWHAH, AARS1, PARK7, IDH3A, KPNB1, EIF2AK2, ALDH18A1, CCT6A, SRPRB, ARPC1A, NPC1, PDIA3, RPS20, MSH6, ABCE1, PITPNB, RPS13, CYCS, ISG15, RPS11, HADHA, AIFM1, AP2M1, EEF1A2, HK1, SNX2, DDX46, TFG, PYGL, ESD, CYRIB, VDAC3, LGALS3, LAP3, MYBBP1A, PKM, HBA1, CASP14, PYGB, VPS26A, TPP2, FN1, RAB5C, UBA1, SLC75A1, IGF2BP2, PKP3, MIF, DNM2, APEH, TKT, HSP90B1, S100A7, HINT1, FEN1, PSMB2, SNX5, STIP1, PFKL, SHMT2, LDHAL6B, AK1, PGAM1, TCOF1, LCLAT1, ACO2, ATP5F1B, RPS16, SLC25A1, NONO, ATP5MJ, HACD3, MSN, TUBB3, MYH14, DYNC1I2, RRM1, UBLCP1, ALDH3A2, PDLIM5, MOSPD2, SLC25A6, TP53, SART1, VAPA, RPS18, TRAP1, MARCKS, EIF5, HSPA5, PSMA2, SLC16A1, RPLP0, PFKP, TWF2, HSPA1A, RNH1, APOD, NUCLEOLIN, TUBB, PSIP1, XRN2, UQCRC1, ARL6IP4, PTGES3, PRDX1, RPL10A, DKC1, DDX1, FGB, OGDH, S100A14, HSPH1, DYNC1H1, BLVRB, PSMC2, TPI1, RPS3, CUL4B, PABPC1, AKR1B1, PRDX5, MTHFD1, PTBP1, RPL18A, RBM14, NDC1, GSTK1, SLC30A7, HNRNPUL2, VMA21, CDSN, RPL35, SGPL1, NANS, HNRNPM, EEF1D, HLA-C, ITGA2, MAT2B, SCP2, AHNAK, NMT1, ENO1, PHGDH, DDX24, MYL6, SRSF7, CTNNB1, PSMC5, HNRNPA2B1, EIF3A, SSR1, RPSA, MACROH2A1, GNAS, RAP1B, POR, PRDX6, IARS1, PSMD1, SRSF3, SFN, RPS19, COPA, PRKDC, PEPD, YWHAZ, NCBP1, STK24, CDK13, VDAC2, ACADM, CLIC1, KHDRBS1, PRDX2, ACSL3, SRSF1, CORO1B, MYH9, PNP, PGK1, RPL27, ANXA5, GNAI2, MTCH1, AAAS, SHMT1, RPS27, TMEM167A, DPYSL2, PSMA1, RPL7A, TK1, HNRNPU, SF3B3, PSMB7, PSME1, CCT4, KRT18, UBE2L3, DNPEP, PNPT1, PDLIM4, DNAJB1, HSD17B10, ALDH7A1, AP2B1, MYO1E, RPL12, CLPTM1L, COX6C, CAPZB, DHCR24, DDX3X, HMGB3, ZNF207, SEC61A1, ACLY, SLC44A2, MAT2A, ANXA2, KARS1, SRSF11, CAT, EIF5A, PRP4K, EIF4G2, RPL18, SAR1B, MKI67, RPRD1B, FKBP3, ERGIC3, EIF2A, TRIO, PA2G4, COX4I1, RSRC1, ARPC1B, HLA-B, DHX15, DNM1L, RPL34, RPLP2, YWHAQ, PSPC1, DLD, STRAP, PAFAH1B3, PCNA, DNAJA2, FKBP1A, GSN, NARS1, NME1, MCCC2, MOGS, HSP90AA1, MATR3, RUVBL2, CD81, UBA6, MTA2, APEX1, RPL22, ACADVL, EEF1G, SH3BGRL3, PSMC1, RPS24, UBR4, RALA, RPL5, CCT2, RBM39, NSUN2, UQCRQ, COPB2, SMC1A, PPIA, FLNC, TALDO1, SRRM2, MYO1D, PDIA6, AP2A1, DLST, TM9SF3, SDHA, HM13, LTA4H, UMPS, SLC25A3, EIF3B, PHB2, CSTB, NAPEPLD, DCTN1, VCP, SPTBN1, AP3B1, CD9, AFP, LMNB1, YWHAB, MDH1, PKP1, WARS1, EGFR, CTTN, PLS3, EBNA1BP2, CS, DRG1, RBBP7, HMGB2, CALR, TIMM17B, TNPO1, DDX27, BZW2, SMC2, CSDE1, UBE2K, BCAP31, ADPRS, MYO1C, SERPINB3, AHCY, RPL8, PC, ARHGDIA, ZNF579, LAMP1, COX7A2, GLRX3, HNRNPR, RFC2, RCC2, EIF5B, GET3, RPS8, U2AF2, PLIN3, SAMHD1, TFRC, FLII, RNPS1, SLC25A13, TMCO1
Column: cb5c00157_si_003.xlsx-median_normalized_cutoff-Unnamed_0

Paper: PMC12281486
